Paper: PMC12125287
Source: Rummagene, which extracts columns of genes from supplementary tables. Genes are given as human symbols even where the study used another organism, and not in the table's order.

Column: 42003_2025_8250_MOESM4_ESM.xlsx-Fig_8-Unnamed_0
Genes (11): MEST, MMP10, RELB, BMP4, VCAM1, PIK3CD, ICAM1, SELE, CXCL1, ACE, CSF1
